Paper: PMC9520839
Gene lists read by software from the paper's tables and supplementary files (Rummagene). Names were converted to human gene symbols, whatever the organism studied; row order is not kept.

Column: 13046_2022_2491_MOESM2_ESM.docx-0-Gene
Caption: as a reference gene. All primers used for RT-qPCR are listed in Supplementary file **2**  Additional file 2: Table S2. Sequence of primers used in RT-qPCR
Genes (7): ACTB CD44 GAPDH IQANK1 MMP2 MYC SACK1H
